Paper: PMC11335872
Source: Rummagene, which extracts columns of genes from supplementary tables. Genes are given as human symbols even where the study used another organism, and not in the table's order.

Column: 41467_2024_50339_MOESM1_ESM.docx-0-Regulated_between_BL_and_week_1
Genes (12): CCL19, CCL25, CD274, CDCP1, CX3CL1, FGF19, GDNF, IL18, KITLG, SULT1A1, TNF, TNFSF10

Column: 41467_2024_50339_MOESM1_ESM.docx-2-Correlation_across_weeks_analytes_vs_glucose
Genes (8): ADA, CCL25, CDCP1, CXCL9, FGF19, GDNF, IL10RB, SULT1A1

Column: 41467_2024_50339_MOESM1_ESM.docx-3-Antigen
Genes (9): CD28, CD4, CD69, CD8A, IL17A, IL2, IL4, LAMP1, PTPRC

Column: 41467_2024_50339_MOESM2_ESM.pdf-1-Assay
Genes (18): AXIN1, CCL2, CCL7, CD244, CD8A, CDCP1, CXCL11, CXCL8, CXCL9, GDNF, IL17A, IL17C, IL20RA, IL6, IL7, TNFRSF11B, TNFSF10, VEGFA

Column: 41467_2024_50339_MOESM2_ESM.pdf-2-CST5
Genes (34): ARTN, CCL11, CCL13, CCL19, CCL23, CCL3, CCL4, CD274, CD5, CD6, CXCL1, CXCL10, CXCL5, CXCL6, HGF, IL10, IL10RA, IL10RB, IL12B, IL13, IL18, IL2, IL2RB, KITLG, LIFR, MMP10, NGF, OSM, SLAMF1, TGFA, TNF, TNFSF11, TNFSF14, TSLP

Column: 41467_2024_50339_MOESM2_ESM.pdf-3-Unnamed_0
Genes (16): ADA, CCL20, CCL25, CCL8, CD40, CSF1, CX3CL1, DNER, FGF19, LTA, NTF3, SIRT2, STAMBP, SULT1A1, TNFRSF9, TNFSF12

Column: 41467_2024_50339_MOESM4_ESM.xlsx-SFigure_4-column
Genes (14): CCL19, CCL25, CCL8, CD274, CDCP1, CX3CL1, CXCL8, FGF19, GDNF, IL18, KITLG, SULT1A1, TNF, TNFSF10
